Paper: PMC5555817
Gene lists read by software from the paper's tables and supplementary files (Rummagene). Names were converted to human gene symbols, whatever the organism studied; row order is not kept.

Column: v1.xml-Table_II-NCBI_Gene_Name
Genes (17): BAX, CDKN1A, DDB2, EI24, FAS, GADD45A, GTSE1, IGFBP3, MDM2, PIDD1, PTEN, RPRM, SERPINE1, SFN, SHISA5, STEAP3, TP53
